Source: Rummagene, which extracts columns of genes from supplementary tables. Genes are given as human symbols even where the study used another organism, and not in the table's order.

Genes (5): GFAP, ACTB, SLC1A3, DCX, MAP2
Column: v1.xml-Table_1-Targets_Mus_musculus

Paper: PMC6602864
